Gene lists read by software from the paper's tables and supplementary files (Rummagene). Names were converted to human gene symbols, whatever the organism studied; row order is not kept.

Genes (40): ALDH3A2, ATP1B2, B3GNT3, CDC6, CDCP1, COMMD2, CYP51A1, DDHD2, EFEMP1, ENPP6, EPHX1, ERO1A, F3, GCNT2, GM2A, HACL2, HSD17B7, INSR, IRF6, LAMTOR4, MBOAT2, MFAP4, MPP7, MSMO1, OXTR, PBDC1, PDZK1IP1, PLAUR, RBP1, RTN1, RTN3, S100A16, SLC4A4, SMG8, TMBIM1, TMEM114, TNC, TOR2A, WFDC2, ZDHHC20
Column: 11259_2022_Article_10052.nxml--Protein_name
Caption: difference between follicular and luteal phase EV protein expression patterns (Fig. 6B). However, only 4**1**  Differentially enriched (P ≤ 0.05) proteins between follicular (F) and luteal (L) phasesALDH3A2ATP1B2B3GNT3CDC6CDCP1COMMD2CYP51A1DDHD2EFEMP1ENPP6EPHX1ERO1AF3GCNT2GM2AHSD17B7ILVBLINSRIRF6LAMTOR4MBOAT2MFAP4MPP7MSMO1MYO1C.1OXTRPBDC1PDZK1IP1PLAURRBP1RTN1RTN3S100A16SLC4A4SMG8TMBIM1TMEM114TNCTOR2AWFDC2ZDHHC20

Genes (82): A2M, ACLY, ACTB, ACTG1, ACTN4, AHCY, ALB, ALDOA, ANXA1, ANXA11, ANXA2, ANXA4, ARF1, ATP1A1, CCT2, CCT5, CD63, CD81, CD9, CDC42, CLTC, EEF1A1, EEF2, EHD4, EPCAM, EZR, FASN, FLNA, FLOT1, FN1, GAPDH, GDI2, GNAS, GNB1, GNB2, GSN, HSP90AA1, HSP90AB1, HSPA5, HSPA8, ITGA6, ITGB1, KPNB1, LAMP1, LAMP2, LDHA, LDHB, LGALS3BP, MFGE8, MSN, PDCD6IP, PFN1, PGK1, PPIA, PRDX1, PRDX2, PTGFRN, RAB14, RAB5A, RAB5B, RAB5C, RAB7A, RAB8A, RAC1, RAN, RAP1B, RHOA, SDCBP, STOM, TCP1, THBS1, TPI1, TSG101, TUBA1A, TUBA1B, TUBA1C, UBA1, YWHAB, YWHAE, YWHAH, YWHAQ, YWHAZ
Column: 11259_2022_10052_MOESM4_ESM.docx-0-Protein_name
Caption: MS analysis identified 82 EV related proteins (Supplementary file **4**)  Supplementary file4 (DOCX 23 KB)

Paper: PMC10209254
